Gene lists read by software from the paper's tables and supplementary files (Rummagene). Names were converted to human gene symbols, whatever the organism studied; row order is not kept.

Genes (7): SQLE, LIPA, CACNG4, ACTB, TUBB, NCEH1, CYP24A1
Column: CAC2-41-726-s009.docx-0-Gene
Caption: used for data analysis. The primers for real‐time PCR are listed in Supplementary Table **S1**  Supporting Information  Click here for additional data file

Genes (13): SHMT2, GPI, MTHFD1L, SQLE, ALG8, GPT2, NME1, HKDC1, FASN, PSAT1, SORD, TK1, POLD2
Column: CAC2-41-726-s009.docx-1-Gene; CAC2-41-726-s009.docx-1-Gene_ID
Caption: used for data analysis. The primers for real‐time PCR are listed in Supplementary Table **S1**  Supporting Information  Click here for additional data file

Genes (8): MSMO1, DHCR24, CYP24A1, CYP51A1, DHCR7, SQLE, FDFT1, HSD17B7
Column: CAC2-41-726-s009.docx-2-Gene; CAC2-41-726-s009.docx-2-Gene_ID
Caption: used for data analysis. The primers for real‐time PCR are listed in Supplementary Table **S1**  Supporting Information  Click here for additional data file

Paper: PMC8360641
